Paper: PMC5638211
Gene lists read by software from the paper's tables and supplementary files (Rummagene). Names were converted to human gene symbols, whatever the organism studied; row order is not kept.

Column: pcbi.1005625.s003.xls-Direct_Contact_Predictions-genename1
Caption: **S3 Table**  Direct contact predictions.List of direct contact predictions with probability score. Predictions were restricted to only pairs that are co-complex in hu.MAP [32].(XLS)  Click here for additional data file
Genes (1018): AAR2 ABI2 ABLIM1 ABT1 ACADVL ACTB ACTG1 ACTL6A ACTN4 ACTR10 ACTR1A ACTR2 ACTR5 ACTR6 ACTR8 ADH5 ADRM1 AFF4 AIMP1 AIMP2 AK2 AKR1A1 AKTIP ALCAM ALDOC ALKBH5 ALOX12B ANAPC10 ANAPC13 ANAPC16 ANAPC2 ANAPC4 ANAPC5 ANAPC7 ANK2 ANLN ANP32A ANP32E AP2A2 AP2B1 AP2S1 AP3D1 AP3M1 AP3S1 AQR ARB2A ARCN1 ARF1 ARF5 ARGLU1 ARHGEF26 ARHGEF7 ARID1A ARID1B ARPC1A ARPC1B ARPC3 ARPC4 ARPC5 ARPC5L ARSB ASH2L ASNS ATP2A2 ATP4A ATP5F1A ATP5F1C ATP5F1D ATP5MG ATP5PB ATP5PD ATP5PO ATP6V1C1 AVEN BAZ1B BBS4 BCL11A BCL7A BCL7B BCL7C BICRA BLOC1S3 BOD1L1 BPNT1 BRD4 BRD7 BRD8 BRD9 BRIX1 BRK1 BTG3 BUD13 BUD31 BYSL C1orf159 CALB2 CALM2 CALR CALU CAMK2A CANX CAPZA1 CARNMT1 CASKIN2 CCDC124 CCDC137 CCDC18 CCDC22 CCDC32 CCDC93 CCNC CCNH CCT2 CCT4 CCT5 CCT6A CCT8 CD2BP2 CD58 CDC16 CDC23 CDC26 CDC27 CDC5L CDC73 CDK11A CDK12 CDK2AP1 CDK4 CDK7 CDK9 CEBPZ CEP162 CFAP97 CFL2 CHLSN CHPF2 CHRAC1 CKM CNOT10 CNOT11 CNOT2 CNTN1 COA6 COG1 COG2 COG3 COG4 COG5 COG6 COL18A1 COMMD1 COMMD2 COMMD3 COMMD4 COMMD5 COMMD7 COMMD9 COPA COPB1 COPE COPS3 COPS4 COPS5 COPS6 COPS7A COPS8 CORO1B CPSF1 CPSF3 CPSF4 CRCP CRK CRMP1 CSNK2A1 CSNK2B CSRNP2 CSRP1 CSTF3 CTBP2 CTCF CTR9 CUL3 CUL4B CWC22 CXADR CXXC1 CYFIP2 DAB2 DAP3 DARS1 DBI DCTN1 DCTN3 DCTN4 DCTN6 DDB2 DDX17 DDX21 DDX23 DDX27 DDX31 DDX39A DDX39B DDX3X DDX46 DDX47 DDX49 DDX50 DDX56 DENND10 DENR DGUOK DHX30 DHX38 DHX57 DMAP1 DNAJC2 DNM1 DNM2 DOCK1 DOCK5 DPF1 DPF2 DPYSL2 DPYSL3 DPYSL4 DSTN DUS3L DYM DYNC1I2 DYNC1LI1 DYNC1LI2 EAF1 EBNA1BP2 ECM1 ECSIT EDIL3 EEF1B2 EEF1D EFTUD2 EHMT2 EIF2A EIF2B4 EIF2S2 EIF3A EIF3C EIF3D EIF3E EIF3F EIF3H EIF3I EIF3K EIF3L EIF3M EIF4A1 EIF4E EIF4H EIF5B ELP5 ELP6 ENO1 ENO3 ENSA ERCC3 EWSR1 EXOC1 EXOC3 EXOC4 EXOC5 EXOC6 EXOC6B EXOC7 EXOC8 EXOSC1 EXOSC10 EXOSC2 EXOSC3 EXOSC4 EXOSC5 EXOSC6 EXOSC8 EXOSC9 FABP5 FAHD1 FBL FECH FH FHIP1A FIP1L1 FKBP1A FLG FOCAD FSCN1 FTSJ3 FUS FZD6 G3BP1 GADD45GIP1 GAR1 GATAD2A GATAD2B GEMIN4 GINS1 GINS2 GINS4 GIT1 GLIPR2 GLRX GLRX3 GLYR1 GNA11 GNAO1 GNAS GNB1 GNL2 GNL3 GON7 GOSR2 GOT2 GPATCH1 GPI GPN1 GPS1 GRIA2 GSR GSS GSTP1 GTF2E1 GTF2H1 GTF2H4 GTF3C1 GTF3C2 GTF3C4 GTF3C5 GTPBP4 GULP1 GZF1 H1-1 H1-2 H1-3 H1-5 H2AX HADHA HADHB HAUS4 HAUS6 HDAC1 HDAC2 HDAC3 HEG1 HERC5 HK2 HKDC1 HNRNPA1 HNRNPA3 HNRNPAB HNRNPC HNRNPD HNRNPDL HNRNPH2 HNRNPU HP1BP3 HSP90AA1 HSP90AB1 HYAL2 IARS1 IDH2 IDH3B IFI30 IFIT1 IFT122 IFT140 IFT54 IFT80 IFT88 ILF3 IMP3 INO80 INO80C INTS11 INTS9 IPO7 ISOC1 ISY1 ITGA5 ITGA8 IWS1 KARS1 KAT5 KIAA0319L KLC1 KMT2D KNOP1 KPNA3 KPNA4 KPTN KRI1 KRR1 LAMC2 LAMTOR3 LARP7 LAS1L LEO1 LIG4 LIMA1 LIMS1 LIN28B LIN7B LLPH LMAN2L LRIF1 LRRFIP1 LRWD1 LSM2 LSM3 LSM6 LSM8 LTV1 LUC7L LUC7L3 LYAR LYN LYPLA2 MACROH2A1 MAGOH MATR3 MBD3 MBTD1 MCM2 MCM4 MCM5 MCM7 MCTS1 MDH2 MEAF6 MED1 MED10 MED11 MED12 MED13 MED13L MED14 MED15 MED16 MED17 MED18 MED19 MED20 MED21 MED22 MED24 MED27 MED28 MED29 MED4 MED6 MED8 MOV10 MPHOSPH6 MRM3 MRPL1 MRPL11 MRPL13 MRPL14 MRPL15 MRPL18 MRPL19 MRPL3 MRPL38 MRPL4 MRPL40 MRPL42 MRPL50 MRPL54 MRPL55 MRPL57 MRPL58 MRPS18A MRPS18B MRPS2 MRPS23 MRPS25 MRPS26 MRPS27 MRPS28 MRPS30 MRPS31 MRPS33 MRPS34 MRPS35 MRPS5 MRPS7 MRTO4 MSH6 MSN MT-ND4 MT-ND5 MTA1 MTA2 MTA3 MTMR3 MTUS1 MUC5B MVB12A MYBBP1A MYL6 MYO5A NAP1L1 NAP1L4 NAPRT NAT10 NCALD NCAM1 NCAPD3 NCAPG2 NCCRP1 NCK1 NCKAP1 NCOA6 NDC80 NDUFA13 NDUFA5 NDUFA6 NDUFB1 NDUFB10 NDUFB8 NDUFS2 NDUFS5 NDUFV1 NDUFV3 NELFA NELFB NELFE NET1 NEU1 NFATC1 NFRKB NGDN NGRN NHP2 NHSL3 NIFK NIP7 NKRF NMT1 NOC2L NOC3L NOC4L NOL10 NOL9 NOLC1 NONO NOP2 NOP53 NOP56 NRDC NRIP1 NSA2 NSMCE1 NSMCE2 NSMCE3 NTM NUCLEOLIN NUDT21 NUF2 NUMB NUP155 NUP160 NUP188 NUP35 NUP62 NUP93 NVL ORC2 OSBPL11 OSGEP PABPC1 PAF1 PAK1IP1 PAM PARVA PARVB PBRM1 PBX1 PCMT1 PDCD10 PDE3B PDHA1 PDS5B PELP1 PES1 PFDN1 PFDN4 PFDN5 PFDN6 PGM2 PHAX PHB1 PHF10 PHF5A PKP1 PLRG1 PLTP PLXNA1 PNN POF1B POLA1 POLE POLE4 POLR1A POLR1B POLR1C POLR1E POLR2B POLR2C POLR2D POLR2E POLR3B POLR3D POLR3F POLR3G POMP POP1 POP5 POP7 PPIE PPIG PPP1CB PPP1CC PPP1R8 PPP2R3B PPP2R5C PPP2R5D PPP3R1 PPP4C PPP4R3A PQBP1 PRDX1 PRKAA1 PRKACB PRMT5 PRPF18 PRPF19 PRPF31 PRPF40A PSIP1 PSMA1 PSMA2 PSMA3 PSMA4 PSMA5 PSMA6 PSMA7 PSMB1 PSMB2 PSMB4 PSMB5 PSMB6 PSMB8 PSMB9 PSMC1 PSMC2 PSMC3 PSMC4 PSMC5 PSMD1 PSMD12 PSMD13 PSMD14 PSMD2 PSMD3 PSMD6 PSMD7 PSME1 PSMG2 PSMG4 PSPC1 PTCD3 PUDP PUM3 PWP1 RAB14 RAB3GAP2 RAB5A RAD21 RALY RANBP2 RBBP4 RBM17 RBM25 RBM28 RBM39 RBP1 RBX1 RDX RELB REPS1 REXO4 RFC2 RFC4 RGPD8 RNASEH2A RNASEH2C RNPS1 RPA1 RPA3 RPAP3 RPF2 RPL10 RPL10A RPL11 RPL13A RPL14 RPL15 RPL18 RPL18A RPL19 RPL21 RPL22 RPL22L1 RPL23 RPL24 RPL26L1 RPL27 RPL27A RPL29 RPL3 RPL30 RPL32 RPL34 RPL35 RPL35A RPL36 RPL36AL RPL37 RPL38 RPL39 RPL4 RPL5 RPL7 RPL7A RPL8 RPLP0 RPLP1 RPLP2 RPP14 RPP30 RPP38 RPS10 RPS11 RPS13 RPS14 RPS15A RPS16 RPS18 RPS19 RPS2 RPS20 RPS21 RPS23 RPS24 RPS25 RPS26 RPS27 RPS27A RPS27L RPS29 RPS3A RPS4X RPS5 RPS6 RPS7 RPS8 RPS9 RPSA RPUSD3 RRBP1 RREB1 RRN3 RRP1 RRP12 RRP15 RRP8 RRS1 RSBN1 RSL1D1 RSL24D1 RTCB RTRAF RUVBL1 S100A14 S1PR5 SAFB SAP130 SART3 SBSN SCLT1 SDAD1 SEC24B SEC24C SEC24D SEC31A SEPTIN10 SEPTIN11 SEPTIN14 SEPTIN4 SEPTIN6 SEPTIN8 SEPTIN9 SERBP1 SERPINB8 SF3A1 SF3A2 SF3A3 SF3B1 SF3B2 SF3B3 SF3B4 SF3B6 SFPQ SIAE SIPA1L1 SLAIN2 SLC25A5 SLC25A6 SLC4A2 SLU7 SMARCA2 SMARCA4 SMARCB1 SMARCC1 SMARCD1 SMARCD2 SMARCE1 SMC1A SMC3 SMC4 SMC6 SMPD4 SMU1 SNCB SND1 SNRNP200 SNRNP35 SNRPA1 SNRPB2 SNRPC SNRPD1 SNU13 SNX1 SNX12 SPC24 SPC25 SPEN SPIN1 SPTBN1 SPTY2D1 SRCAP SREK1 SRP68 SRPK2 SRRM1 SRRM2 SRRT SRSF1 SRSF10 SRSF11 SRSF12 SRSF2 SRSF3 SRSF4 SRSF5 SRSF6 SRSF7 SS18 SSB STAU2 STK26 STOML2 STON2 STRN STT3B STX1A STX1B STX6 STX7 STXBP1 SUPT5H SURF6 SWAP70 SYMPK SYN1 SYNCRIP SYP SYTL4 TADA3 TAF1D TAF2 TAF6L TAF9B TAGLN3 TALDO1 TAOK1 TAX1BP3 TBC1D24 TBL1X TBL3 TCP1 TENT4B TEX10 TFPT TGFBRAP1 THOC1 THOC2 THOC5 THOC6 THOC7 THRAP3 TIA1 TIAL1 TLK1 TMED10 TMED8 TMOD3 TNPO1 TOE1 TONSL TOPBP1 TOX4 TPM1 TPM3 TPM4 TPR TPRKB TPRN TRA2A TRA2B TRAPPC2L TRAPPC3 TRIM29 TRUB2 TSLIG3B TSR1 TSSC4 TTF1 TUBA1B TUBGCP4 TUFM U2AF1L4 U2AF2 UBL4A UCHL5 UQCRC2 URI1 USP39 UTP23 UTP3 VAMP3 VBP1 VDAC2 VIRMA VPS18 VPS26A VPS26C VPS28 VPS29 VPS33A VPS35L VPS37B VPS41 VPS50 WAPL WASF1 WASF2 WASHC2A WASHC4 WDR18 WDR26 WDR3 WDR33 WDR48 WDR5 WIPF1 WNK2 WTAP YAF2 YBX1 YBX2 YBX3 YEATS2 YEATS4 YKT6 YTHDC2 YWHAE YWHAG YWHAH YWHAQ YY1 ZBTB24 ZC3H10 ZC3H13 ZC3H18 ZKSCAN8 ZMYND8 ZNF394 ZNF512 ZNF574 ZNF609 ZNF629 ZNF668 ZNF768 ZNF771 ZNF830 ZRANB2 ZSCAN20 ZSCAN30 ZSCAN32

Column: pcbi.1005625.s003.xls-Direct_Contact_Predictions-genename2
Genes (964): AACS ABCD1 ABI1 ABLIM2 ACIN1 ACTA1 ACTB ACTG1 ACTL6A ACTN1 ACTR1B ACTR2 ACTR5 ADCY6 ADH5 ADK AIMP1 ALDH5A1 ALDOA ALKBH5 ANAPC1 ANAPC10 ANAPC13 ANAPC15 ANAPC16 ANAPC2 ANAPC5 ANAPC7 ANK2 ANLN ANP32B ANP32E AP2A1 AP3B1 AP3D1 AP3M1 AQR ARF4 ARG1 ARGLU1 ARID1B ARID2 ARPC1A ARPC2 ARPC3 ARPC4 ARPC5 ARPC5L ASH2L ASNS ATOX1 ATP11C ATP5F1B ATP5F1C ATP5F1D ATP5ME ATP5MG ATP5PB ATP5PD ATP5PF ATP5PO ATP6V1D BAG6 BAZ1B BCAS2 BCL7A BCL7B BCLAF1 BLOC1S1 BMP2K BMP7 BORCS6 BRD3 BRD7 BRD9 BRIX1 BRK1 BTF3 C12orf43 C1D C1orf35 C8orf33 CAB39 CACNA2D1 CACTIN CAD CALML3 CALR CAMK2A CANX CAPZB CAT CBLL1 CCDC22 CCDC86 CCDC93 CCNL1 CCNT1 CCT3 CCT4 CCT5 CD47 CDC16 CDC23 CDC26 CDC27 CDK19 CDK7 CDKN2B CDKN2C CELF2 CFL2 CHD4 CHLSN CHMP4C CIP2A CKAP5 CKMT1A CNOT7 COBL COG1 COG2 COG4 COG5 COG7 COMMD1 COMMD10 COMMD2 COMMD3 COMMD4 COMMD5 COMMD6 COMMD7 COMMD8 COMMD9 COPA COPB1 COPE COPG1 COPS2 COPS3 COPS4 COPS5 COPS7A COPS7B COPS8 COPZ1 CORO1C CPA4 CPSF1 CPSF2 CPSF3 CPSF6 CPSF7 CSNK2A1 CSNK2A2 CSRP1 CSTF2 CTBP1 CTCF CTR9 CTSG CTTNBP2NL CUL4A CUL4B CWC22 CWF19L2 DAP3 DARS1 DCLK1 DCTN2 DCTN3 DCTN4 DCTN6 DDX1 DDX18 DDX20 DDX21 DDX23 DDX27 DDX39A DDX39B DDX46 DDX47 DDX5 DENND10 DHX16 DHX9 DIMT1 DKC1 DMAP1 DNAJC17 DNM1 DNM3 DOCK4 DPF1 DPF2 DPYSL2 DPYSL3 DPYSL5 DSN1 DSTN DTL DTNBP1 DYNC1I2 DYNC1LI2 DYNLT1 EAPP ECM1 EEF1B2 EEF1E1 EEF1G EFHD2 EFTUD2 EHMT1 EIF2B5 EIF2S1 EIF3A EIF3B EIF3C EIF3D EIF3E EIF3F EIF3G EIF3H EIF3L EIF3M EIF4A2 EIF4A3 EIF4EBP1 EIF4H ELL ELMO2 ELOVL2 ELP4 ELP5 ENO3 EP400 ERAL1 ERCC2 ESF1 ETFA ETFB ETV6 EWSR1 EXO1 EXOC1 EXOC2 EXOC3 EXOC5 EXOC6B EXOC7 EXOC8 EXOSC1 EXOSC10 EXOSC3 EXOSC4 EXOSC5 EXOSC6 EXOSC7 EXOSC8 EXOSC9 EZR FABP5 FBXO38 FCHO2 FECH FEN1 FHIP1B FIP1L1 FKBP2 FKBP3 FLG2 FLII FOCAD FOXJ2 FOXRED2 FTSJ3 FYN G3BP2 GADD45GIP1 GALE GAP43 GAR1 GATAD2A GATAD2B GHDC GINS1 GINS3 GINS4 GIT2 GLRX3 GLYR1 GNAO1 GNB2 GNB4 GNL3L GNPTG GON7 GPN1 GPN3 GRWD1 GSDME GSR GSS GSTO1 GSTP1 GTF2E2 GTF2F2 GTF2H1 GTF2H3 GTF2H4 GTF3C1 GTF3C3 GTF3C4 GTF3C5 GTPBP2 H1-3 H1-4 H1-5 H2AC21 H2AX H2BC13 HADHA HAUS3 HAUS5 HAUS8 HDAC2 HINT1 HNRNPA1 HNRNPA1L2 HNRNPA2B1 HNRNPAB HNRNPC HNRNPH3 HNRNPL HNRNPR HNRNPUL2 HOMER2 HP1BP3 HSP90AB1 HSPA14 HUWE1 IARS1 IDH1 IDH3G IFIT3 IFRD2 IFT172 IFT80 IGF2BP1 IK ILK INO80 INO80B INO80C INO80E INTS11 INTS4 ISOC1 ISY1 ITGA1 ITGA2 ITGA3 IVL IWS1 KARS1 KAT2A KAT2B KDM1A KICS2 KIF5A KPNA4 KPNB1 KRR1 LAGE3 LARP1B LARP7 LARS1 LDHC LEO1 LGALS8 LIMS1 LIN7B LLPH LRRC15 LRWD1 LSM2 LSM4 LSM6 LSM7 LUC7L LUC7L3 LYN MAGOHB MAK16 MAP2 MBD2 MBIP MCM2 MCM3 MCM4 MCM6 MCTS1 MDH2 ME3 MED1 MED10 MED11 MED12 MED13 MED13L MED14 MED15 MED16 MED17 MED19 MED20 MED21 MED22 MED23 MED24 MED27 MED28 MED29 MED4 MED6 MED8 MED9 MEGF8 MEPCE MLLT1 MMS22L MNAT1 MOB4 MPG MRGBP MRI1 MRPL13 MRPL14 MRPL17 MRPL18 MRPL19 MRPL2 MRPL27 MRPL34 MRPL4 MRPL40 MRPL41 MRPL43 MRPL46 MRPL48 MRPL49 MRPL50 MRPL52 MRPL57 MRPS18A MRPS18B MRPS22 MRPS23 MRPS26 MRPS28 MRPS30 MRPS31 MRPS34 MRPS35 MRPS6 MRPS9 MRTO4 MSH6 MTA1 MTA2 MTA3 MTMR4 MVB12A MYBBP1A MYH9 NACA2 NAP1L1 NAP1L4 NCAM1 NCAPD3 NCAPH2 NCBP1 NCKAP1 NDC80 NDUFA2 NDUFB10 NDUFB11 NDUFB4 NDUFB6 NDUFB9 NDUFS3 NDUFS4 NDUFS8 NDUFV1 NELFCD NELFE NFKBIB NFRKB NIFK NKRF NMNAT1 NMT1 NMT2 NOL9 NOP16 NOP2 NOP53 NOP58 NPM1 NPM3 NRDC NSD2 NSL1 NSMCE1 NSMCE2 NSMCE4A NSUN5 NTM NTPCR NUDT21 NUF2 NUFIP1 NUP188 NUP205 NUP210 NUP214 NUP62 NUP93 NXN ORC5 OSBPL9 PA2G4 PAF1 PAXIP1 PBRM1 PBX2 PDCD6IP PDHB PDS5A PDXP PELP1 PES1 PFDN1 PFDN2 PFDN4 PFDN5 PFDN6 PGK2 PGP PHB1 PHB2 PHF10 PICALM PIH1D1 PMF1 PODXL POF1B POFUT4 POLA1 POLE POLE3 POLR1A POLR1B POLR1D POLR1G POLR2A POLR2C POLR2E POLR2G POLR2I POLR2L POLR3A POLR3C POLR3E POLR3F POLR3H POP1 POP7 PPIG PPME1 PPP1CA PPP1CC PPP1R10 PPP1R3D PPP2CA PPP2R5E PPP3CC PPP4C PPP4R2 PQBP1 PRDX2 PRKAB1 PRKACA PRP4K PRPF19 PRPF3 PRPF31 PRPF40A PRPF6 PRPF8 PRR11 PSIP1 PSMA1 PSMA2 PSMA3 PSMA4 PSMA6 PSMA7 PSMB1 PSMB10 PSMB2 PSMB4 PSMB5 PSMB6 PSMB7 PSMB8 PSMC1 PSMC2 PSMC5 PSMC6 PSMD1 PSMD11 PSMD12 PSMD14 PSMD2 PSMD4 PSMD5 PSMD6 PSMD7 PSME2 PSMG1 PSMG3 PTCD3 PUF60 PUM3 PURA PWP1 QDPR RAB3GAP1 RAB5C RAB7A RAD21 RALA RANBP10 RANBP2 RANGAP1 RARS1 RBBP4 RBBP5 RBM17 RBM19 RBM25 RBM39 RCN1 RDX REXO4 RFC2 RFC3 RFC5 RGPD6 RING1 RIOX2 RNASEH2A RNASEH2B RNF2 RNF40 RNPC3 RNPS1 RPA2 RPA3 RPF2 RPL10 RPL10A RPL12 RPL13 RPL13A RPL14 RPL15 RPL19 RPL21 RPL22 RPL23 RPL23A RPL24 RPL26 RPL26L1 RPL27 RPL27A RPL29 RPL3 RPL30 RPL31 RPL32 RPL34 RPL35 RPL35A RPL36 RPL36AL RPL37 RPL37A RPL38 RPL4 RPL5 RPL6 RPL7 RPL7A RPL7L1 RPL8 RPLP1 RPLP2 RPN2 RPP25 RPP38 RPP40 RPS11 RPS13 RPS14 RPS15 RPS15A RPS16 RPS18 RPS19 RPS20 RPS23 RPS24 RPS25 RPS26 RPS27 RPS27A RPS27L RPS29 RPS3 RPS4X RPS5 RPS6 RPS7 RPS8 RRBP1 RRP12 RRP1B RRP9 RRS1 RSBN1 RSBN1L RSL1D1 RSL24D1 RSRC2 RSU1 RTCB RTF1 RTRAF SAP18 SAP30 SAP30BP SART1 SART3 SDC2 SDK2 SEC13 SEC23B SEC24B SENP3 SEPTIN10 SEPTIN11 SEPTIN3 SEPTIN5 SEPTIN6 SEPTIN7 SEPTIN8 SETD1A SF3A1 SF3A3 SF3B1 SF3B2 SF3B3 SF3B4 SF3B5 SF3B6 SFPQ SGSH SHKBP1 SIAE SIPA1 SIPA1L3 SKIC8 SLC25A3 SLC25A6 SMARCA2 SMARCA5 SMARCB1 SMARCC1 SMARCC2 SMARCD1 SMARCD2 SMARCD3 SMC1A SMC2 SMC3 SMC5 SMC6 SMU1 SNAP25 SNCB SND1 SNRNP200 SNRNP40 SNRNP70 SNRPA SNRPA1 SNRPD2 SNX2 SNX29 SOD2 SORBS2 SPC25 SPECC1 SPINDOC SPTAN1 SRCAP SREK1 SRP14 SRP68 SRP72 SRRM2 SRSF1 SRSF10 SRSF11 SRSF2 SRSF3 SRSF4 SRSF5 SRSF6 SRSF7 SRSF9 SS18 SSB SSX2IP STAG2 STAU1 STK24 STK25 STRIP2 STX12 STX1A SUPT16H SUPT4H1 SUPT7L SVIL SYN1 SYP SYT1 TAF1C TAF5 TAF9B TBC1D31 TBL1XR1 TBL3 TCERG1 TCP1 TEX10 TGM1 TGM3 THOC2 THOC3 THOC5 THOC6 THOC7 THRAP3 TIA1 TKT TLK2 TLN1 TMED9 TMEM209 TNPO2 TOB2 TOE1 TOP2B TOPBP1 TP53RK TPI1 TPM2 TPM4 TRA2A TRA2B TRAPPC1 TRAPPC2L TRAPPC4 TRIM37 TRUB2 TSG101 TSLIG3B TUBG1 TUFM U2AF2 UBE2L3 UBE2M UBE2V1 UBE2V2 UCHL5 UQCRC2 USP1 USP10 UTP23 UTP3 VAMP8 VDAC1 VIRMA VPS16 VPS26A VPS28 VPS35 VPS35L VPS41 VPS51 VPS53 VPS72 VPS8 VSIG8 VSNL1 VWA5B2 WASF2 WASF3 WASHC2C WASHC5 WDR19 WDR33 WDR35 WDR5 WDR77 WIZ WNK3 WTAP XAB2 XRCC4 YBX1 YBX3 YES1 YKT6 YWHAB YWHAG YWHAQ ZBTB11 ZBTB24 ZC3H18 ZC3H8 ZKSCAN1 ZKSCAN8 ZMAT2 ZNF197 ZNF217 ZNF394 ZNF521 ZNF574 ZNF592 ZNF622 ZNF629 ZNF687 ZNF768 ZNF830 ZNHIT1 ZRANB2
